Paper: PMC13677693
Source: Rummagene, which extracts columns of genes from supplementary tables. Genes are given as human symbols even where the study used another organism, and not in the table's order.

Column: Table1.docx-0-RHOA
Genes (19): RDX, MSN, ACTR2, CDC42, EGF, ACTR3, EGFR, CHMP4B, ARF1, TSG101, FGFR1, BAIAP2, SLK, CTNNBIP1, GBF1, EZR, PDCD6IP, MYO1A, PICK1

Column: Table1.docx-0-FLNA
Genes (19): FNBP1L, ICA1, PACSIN2, EPO, ACAP2, PACSIN1, NOSTRIN, PDCD6IP, STK10, FCHO1, PACSIN3, MTSS2, ARFIP1, PABPC4, MYO1C, BIN1, FCHO2, FLG, AMPH

Column: Table1.docx-0-STK
Genes (20): ITGB1, TRIP10, TIMP1, ARHGAP26, MTSS2, CRTC2, MYH9, CAPZB, PIEZO1, CAV1, CDH1, DIAPH1, MYH10, FERMT2, DNM2, CFL1, FNBP1, PECAM1, SDC4, MYO1B

Column: Table1.docx-0-PSTPIP1
Genes (16): SRGAP3, SH3GL2, SNX2, SH3GL3, SH3GLB2, SRGAP1, SRGAP2, SNX4, PSTPIP2, SNX9, SNX5, SNX6, SH3GLB1, SNX1, SH3GL1, SNX3
